Paper: PMC11962398
Gene lists read by software from the paper's tables and supplementary files (Rummagene). Names were converted to human gene symbols, whatever the organism studied; row order is not kept.

Column: mct-24-0386_supplementary_tables_1-5_suppst1-5.xlsx-Supplementary_Table_4-A
Genes (8): CDKN2A, EGFR, ERBB2, FGFR1, FGFR2, MDM2, MET, MYC

Column: mct-24-0386_supplementary_tables_1-5_suppst1-5.xlsx-Supplementary_Table_4-B
Genes (10): CDKN2A, EGFR, ERBB2, FGFR1, FGFR2, FGFR3, MDM2, MET, MYC, PIK3CA
